Paper: PMC7536220
Gene lists read by software from the paper's tables and supplementary files (Rummagene). Names were converted to human gene symbols, whatever the organism studied; row order is not kept.

Column: 41467_2020_18701_MOESM9_ESM.xlsx-IL6_12_cl_tr_vs_MatLum-_LumProg-GeneSymbol
Caption: Supplementary Data 6
Genes (40): ARL4D, C1R, C1RL, C1S, CA12, CHI3L1, CMTM7, CRABP2, CREG1, CSF1R, CTSL, DENND2B, DUSP23, EREG, FAM20C, GADD45B, GPNMB, GPR68, ID3, IFI16, IGF1R, IL1R1, MUC1, MUC5AC, NFE2, OSMR, PEG10, PHC2, PLAGL1, S100A8, S100A9, SERPINB3, SERPINB4, SLC25A37, SNAI1, SOD2, SPSB1, SYBU, UGCG, VEGFA

Column: 41467_2020_18701_MOESM9_ESM.xlsx-IL6_12_cl_tr_vs_MaSC-_LumProg-GeneSymbol
Caption: Supplementary Data 6
Genes (66): ALDH1A3, ARL4D, BCL3, BDKRB1, BDKRB2, C1RL, CA2, CCBE1, CD59, CFB, CFI, CHI3L1, CIITA, CRISPLD2, CTSL, DENND2B, DUSP23, EPCAM, ETS2, FLNB, GADD45B, GGT5, GLRX, GPNMB, GPR68, HEG1, ID3, IFI16, IFITM1, IL1RAP, IL6, KCNIP3, KRT14, KRT17, KYNU, LCAT, LRG1, MAP3K20, MEST, MOCOS, MUC1, NCOA7, NEDD4L, NNMT, OLFML2A, OSMR, PEG10, PFKFB3, PHC2, PPL, RCSD1, S100A8, S100A9, SERPINB3, SERPINB4, SLC25A37, SOCS3, SOD2, SOWAHC, TBC1D2, TIMP3, TNFSF14, TRIM47, TSC22D1, VEGFA, ZEB2

Column: 41467_2020_18701_MOESM9_ESM.xlsx-IL6_12_cl_tr_vs_MatLum-_MaSC-GeneSymbol
Caption: Supplementary Data 6
Genes (65): AGR2, BCL3, BDKRB1, BDKRB2, C1R, C1S, CA12, CA2, CCBE1, CFB, CFI, CMTM7, CPA4, CRABP2, CREG1, CSF1R, EPCAM, EPGN, EREG, FA2H, FAM20C, FLNB, GFPT2, GPNMB, HEG1, ID1, ID3, IFI16, IGF1R, IL1RAP, IL6, KCNIP3, KRT14, KRT17, KYNU, LCAT, LRG1, LTB4R, MAP3K20, MEST, MOCOS, MUC1, MUC5AC, NAMPT, NEDD4L, NFE2, NNMT, PEG10, PFKFB3, PHC2, PLAGL1, PNMA8A, PPL, RBMS1, RCSD1, SLC22A23, SLC30A1, SPSB1, SYBU, TIMP3, TPM1, TSC22D1, TUBB3, UGCG, VEGFA

Column: 41467_2020_18701_MOESM9_ESM.xlsx-IL6_24_cl_tr_vs_MatLum-_LumProg-GeneSymbol
Caption: Supplementary Data 6
Genes (127): ABAT, ABLIM1, ACO1, ACSL4, ADAM8, ADGRF1, AHNAK, AKR1B1, AKR1C3, ARL4A, ARL4D, ASPH, BCL2, BST2, BTG2, C12orf75, C1R, C1RL, C1S, CA12, CACNG4, CALML5, CAMK2B, CAMK2N1, CD47, CDR2L, CHI3L1, CKB, COL4A5, CPE, CRABP2, CRYAB, CSF1R, CTSL, DENND2B, DPYSL2, DUSP23, EEIG1, EFNA1, EFNB3, EIF2S3, EPB41L1, EREG, FAM20C, FOLR1, FOXP1, FUT4, GALNT10, GLI4, GPAT3, GPNMB, GPR68, GSDMC, HPGD, HRK, ID2, ID3, IER5, IFI16, IGF1R, IGFBP2, IL13RA1, IL1R1, IL27RA, IRF7, ITGA5, KARS1, LFNG, LRATD2, MBOAT1, MISP3, MUC1, MYB, MYO5C, NBEA, NECTIN4, NFE2, NKD2, NRIP1, OSMR, OTUD1, P4HA1, PALM, PEG10, PHC2, PIM1, PLAGL1, PRICKLE1, PRR36, PTPN13, RAB8B, RASEF, REEP6, RESF1, S100A8, S100A9, SARS2, SCARA3, SEL1L3, SEMA3C, SEMA4B, SEMA6A, SERPINB3, SERPINB4, SERPINB8, SERPINE2, SGK1, SLC2A9, SLC39A6, SNAI1, SOD2, SORBS2, SORT1, SOX9, SPSB1, STC1, SYBU, TFCP2L1, TMEM45A, TOM1L2, TPBG, TPST2, UGCG, VEGFA, ZFP36L1, ZMYM4, ZNF467

Column: 41467_2020_18701_MOESM9_ESM.xlsx-IL6_24_cl_tr_vs_MaSC-_LumProg-GeneSymbol
Caption: Supplementary Data 6
Genes (295): ABHD11, ABLIM1, ABTB3, ACO1, ACSL4, ADAM8, ADAMTS5, ADGRF1, AGT, AJAP1, AK4, AKR1A1, AKR1B1, AKR1C3, ALDH1A3, ALDH5A1, ALDOA, AMMECR1, APPL2, ARHGAP23, ARHGEF37, ARHGEF40, ARID4B, ARL4A, ARL4D, ARPC1B, ARRDC4, ASPH, ATP8B2, ATP9A, AXL, BCL2, BCL3, BDKRB1, BICDL2, BMP7, BNC1, BST2, BTG2, C12orf75, C1RL, C1orf116, C1orf21, CA2, CACNA1C, CALML5, CAMK2N1, CCNL1, CD14, CD47, CDC25B, CDH1, CDK19, CDR2L, CEMIP, CFB, CFI, CHI3L1, CIITA, CKB, CLCA2, CLDN4, CLN8, CMIP, COL16A1, COL4A5, COL8A1, COXFA4L3, CPE, CRISPLD2, CRYAB, CRYBG2, CSDC2, CTSL, CXCL14, CYP3A5, DCAKD, DDB1, DENND2B, DKK3, DSC2, DUSP23, DUSP6, E2F2, EBP, EDARADD, EDN1, EEIG1, EFNA1, EIF2S3, EMP1, EPB41L1, EPCAM, ERO1A, ETFDH, ETS2, EVPL, EXOC5, EXOSC6, FAM168A, FAM43B, FBXW7, FGF1, FHIP2B, FOLR1, FOXP1, FRK, FUT4, FYB1, GALNT10, GBP1, GCLM, GET1, GGT5, GLI4, GLRX, GNA15, GOSR2, GPAT3, GPCPD1, GPNMB, GPR68, GRIN1, GSDMC, HESX1, HLF, HMGA1, HMGB3, HPN, HRK, HSD17B2, ID2, ID3, IER5L, IFI16, IFI35, IFITM1, IGFBP2, IGFBP3, IGFBP5, IGSF9, IGSF9B, IL1RAP, IL1RN, IL27RA, IL6, IL6ST, IMP4, ITGA2, ITGA3, ITGB4, KAT2A, KCNIP3, KIRREL1, KLHL24, KLK3, KRT14, KRT17, KRT80, KYNU, LCAT, LFNG, LGR6, LRATD2, LRG1, MAB21L4, MAL2, MBOAT1, MGLL, MNMIP1, MOCOS, MPZL2, MSRB1, MUC1, MYO1B, MYO5C, NAV2, NBEA, NCOA7, NECTIN4, NEDD4L, NEK3, NEK6, NIBAN2, NKD2, NMT2, NNMT, NPTN, NR2F2, NRG2, NT5E, OLFML2A, OSMR, P4HA1, PAM, PARD6G, PARP10, PARP9, PDE4D, PDLIM4, PDPN, PEG10, PFKFB3, PHC2, PIEZO1, PIM1, PKNOX2, PLEKHG4, PLIN3, PLPP3, PPP1R3C, PPP3CA, PRMT2, PRR36, PRR7, PSMD10, PTGR1, PTPN13, RAB27A, RAB31, RAB4A, RAPGEFL1, RAVER1, RCSD1, REEP6, RESF1, RHBDF1, RNF213, ROCK1, S100A8, S100A9, SARS2, SCARA3, SDCBP, SEMA3C, SEMA4B, SEMA6A, SERPINB3, SERPINB4, SERPINB8, SERPINE2, SGK1, SIAH2, SLC12A4, SLC29A1, SLC2A9, SLC44A2, SLC6A8, SMIM3, SOCS3, SOD2, SORBS2, SOWAHC, SOX9, SPATA2L, SPOCK1, SPPL2B, SPTSSA, SRGN, SSH1, STMN1, STMN3, SULF1, TALDO1, TBC1D2, TCF7, TEAD4, TFAP2A, TFCP2L1, TIMP3, TJP3, TMEM125, TMEM131, TMEM175, TMEM45A, TNFSF10, TNFSF14, TNFSF15, TOM1L2, TPI1, TPST2, TRIM13, TRMT5, TYMP, UBALD2, UBR7, VAMP2, VEGFA, VLDLR, WASHC1, WDR31, WNT4, ZBTB43, ZFP36L1, ZNF467

Column: 41467_2020_18701_MOESM9_ESM.xlsx-IL6_24_cl_tr_vs_MatLum-_MaSC-GeneSymbol
Caption: Supplementary Data 6
Genes (293): ABAT, ABHD11, ABTB3, ACSL4, ADAMTS5, ADCY9, AGAP3, AJAP1, AK4, AKR1A1, AKR1B1, ALAS1, ALDH5A1, AMMECR1, AP5B1, APPL2, ARHGAP23, ARHGAP33, ARHGEF37, ARHGEF40, ARID4B, ARL4A, ARPC1B, ARRDC4, ASPH, ATP8B2, ATP9A, AXL, BCL2, BCL3, BDKRB1, BICDL2, BMAL1, BMP7, BNC1, BTG2, C12orf75, C1R, C1S, C1orf116, C1orf21, CA12, CA2, CACNA1C, CACNG4, CAMK2B, CAMK2N1, CD14, CD47, CDC25B, CDH1, CDK19, CEBPA, CEP41, CFB, CFI, CLDN4, CLN8, CMIP, COL16A1, COL8A1, COXFA4L3, CPE, CRABP2, CRYAB, CRYBG2, CSDC2, CSF1R, CSF3, CXCL14, CYP20A1, CYP3A5, DCAKD, DDB1, DHDH, DHRS3, DKK3, DSC2, DUSP6, EBP, EEIG1, EFNA1, EFNB3, EMP1, EPCAM, EREG, ERO1A, ETFDH, EVPL, EXOC5, FA2H, FAM20C, FAM43B, FBLIM1, FBRSL1, FBXW7, FGF1, FHIP2B, FOXP1, FRK, FYB1, GALNT10, GBP1, GCLC, GCLM, GET1, GFPT2, GGH, GNA15, GOSR2, GPCPD1, GPNMB, GRIN1, GSDMC, HHAT, HMGA1, HMGB3, HNRNPA2B1, HNRNPC, HPGD, HPN, HSD17B2, ID1, ID2, ID3, IER5, IFI16, IFI35, IGF1R, IGFBP2, IGFBP3, IGFBP5, IGFLR1, IGSF9, IGSF9B, IL13RA1, IL1RAP, IL1RN, IL6, IL6ST, IMP4, ITGB4, KCNIP3, KIRREL1, KLF4, KLHDC7B, KLHL24, KRT14, KRT17, KRT80, KYNU, LAMA4, LARP6, LCAT, LGR6, LRG1, LTB4R, MAB21L4, MAL2, MAP3K21, MBOAT1, MGLL, MISP3, MOCOS, MPZL2, MSRB1, MUC1, MUCL1, MYB, MYO5C, NAMPT, NAV2, NECTIN4, NEDD4L, NEK3, NFE2, NIBAN2, NMT2, NNMT, NRG2, NRIP1, NT5E, NUP93, OTUD1, PALM, PARD6G, PARP10, PARP9, PDLIM4, PDPN, PEG10, PFKFB3, PHC2, PKNOX2, PLAGL1, PLAT, PLEKHA6, PLEKHG4, PLIN3, PLPP3, PNMA8A, PPARGC1B, PPP1R3B, PPP1R3C, PPP3CA, PRICKLE1, PRKAG2, PRR36, PRR7, PSMD10, PSPH, PTGR1, PUM3, RAB27A, RAB31, RAB4A, RAP2B, RASEF, RAVER1, RBMS1, RCSD1, REEP6, RESF1, RGS14, RHBDF1, RHBDL1, RNF213, ROCK1, RORC, SACK1A, SDCBP, SEMA3C, SEMA4B, SERPINE2, SGK1, SHISA5, SIAH2, SLC22A23, SLC25A23, SLC25A28, SLC27A1, SLC2A9, SLC39A6, SLC44A2, SLC6A8, SMIM3, SORBS2, SORL1, SORT1, SPOCK1, SPPL2B, SPSB1, SPTSSA, SRGN, SSH1, STC1, STMN1, SULF1, SYBU, TANK, TEAD4, TFAP2A, TFCP2L1, TIMP3, TJP3, TMEM125, TMEM131, TMEM175, TMEM45A, TMT1A, TNFSF10, TNFSF15, TOM1L2, TPM1, TRIM13, TRMT5, TSPAN10, TTC33, TUBA3D, TUBB3, TYMP, UBALD2, UCP3, UGCG, VAMP2, VEGFA, WASHC1, WDR31, WNT4, ZBTB43, ZNF23, ZNF365, ZNF467

Column: 41467_2020_18701_MOESM9_ESM.xlsx-IL6_12_cl_vs_MatLum-_LumProg-GeneSymbol
Caption: Supplementary Data 6
Genes (30): ARL4D, C10orf90, C1R, C1RL, C1S, CHI3L1, CRABP2, CTSL, DUSP23, FAM20C, GPR68, ID3, MUC1, MUC5AC, NFE2, OTUD1, PDZK1IP1, PLA2R1, S100A8, S100A9, SERPINB3, SERPINB4, SERPINE2, SNAI1, SPSB1, ST3GAL5, STC1, SYBU, TFCP2L1, WNT5A

Column: 41467_2020_18701_MOESM9_ESM.xlsx-IL6_12_cl_vs_MaSC-_LumProg-GeneSymbol
Caption: Supplementary Data 6
Genes (44): ALDH1A3, ARL4D, BCL3, BDKRB1, C10orf90, C1RL, CA2, CCBE1, CFB, CFI, CHI3L1, CIITA, CRISPLD2, CSDC2, CTSL, DUSP23, ETS2, GPR68, ID3, IFITM1, IL1RAP, KIAA1143, KRT14, KRT17, LRG1, MUC1, NCOA7, NNMT, OLFML2A, PDZK1IP1, PLA2R1, RCSD1, S100A8, S100A9, SERPINB3, SERPINB4, SERPINE2, SOCS3, SOWAHC, TBC1D2, TFCP2L1, TIMP3, WNT5A, ZNF503

Column: 41467_2020_18701_MOESM9_ESM.xlsx-IL6_12_cl_vs_MatLum-_MaSC-GeneSymbol
Caption: Supplementary Data 6
Genes (39): BCL3, BDKRB1, C1R, C1S, CA2, CCBE1, CFB, CFI, CPA4, CRABP2, CSDC2, DHRS3, FAM20C, GFPT2, ID1, ID3, IL1RAP, KRT14, KRT17, LAMA4, LRG1, MUC1, MUC5AC, NAMPT, NFE2, NNMT, OTUD1, PDZK1IP1, PPP1R3B, RCSD1, SERPINE2, SPSB1, STC1, SYBU, TFCP2L1, TIMP3, TUBB3, WNT5A, ZNF503

Column: 41467_2020_18701_MOESM9_ESM.xlsx-IL6_24_cl_vs_MatLum-_LumProg-GeneSymbol
Caption: Supplementary Data 6
Genes (129): ABAT, ABLIM1, ACO1, ACSL4, AHNAK, AKR1B1, APOE, ARHGEF16, ARL4A, ARL4D, ASPH, AZIN1, BCL2, BNIP3L, BTG2, C12orf75, C1R, C1RL, C1S, CA12, CACNG4, CALML5, CAMK2B, CAMK2N1, CD47, CDR2, CDR2L, CHI3L1, COG1, COL4A5, CPE, CRABP2, CRYAB, CSF1R, CTSL, DENND2B, DUSP10, DUSP23, EFNA1, EFNB3, EPB41L1, EPHB4, EREG, ESPN, FAM20C, FGFR1, FHL2, FOLR1, FOXO1, FOXP1, GALNT10, GPAT3, GPNMB, GPR68, GPRC5C, HPGD, HRK, ID2, ID3, IFI16, IGF1R, IGFBP2, IL13RA1, IL1R1, IL27RA, IRF7, ITGA5, ITPR1, LAD1, LAMA5, LFNG, LIMK1, LOX, LRATD2, MBOAT1, MDK, METRNL, MISP3, MUC1, MYB, MYO5C, NECTIN4, NFE2, NGEF, OSMR, OTUD1, P4HA1, PALM, PALM2AKAP2, PEG10, PHC2, PIM1, PLAGL1, PPP1R14C, PRICKLE1, PTPN13, RNF152, S100A3, S100A8, S100A9, SCARA3, SEMA3C, SEMA4B, SEMA6A, SERPINB3, SERPINB4, SFXN5, SGK1, SLC2A1, SLC39A6, SLC7A8, SLCO3A1, SLURP1, SNAI1, SOD2, SORBS2, SORT1, SOX9, SPSB1, STC1, SYBU, TFCP2L1, TMEM45A, TOM1L2, TPBG, TPST2, UGCG, VEGFA, ZFP36L1

Column: 41467_2020_18701_MOESM9_ESM.xlsx-IL6_24_cl_vs_MaSC-_LumProg-GeneSymbol
Caption: Supplementary Data 6
Genes (274): ABHD11, ABLIM1, ABTB3, ACO1, ACSL4, ADAMTS5, ADGRG6, AGT, AJAP1, AK4, AKR1A1, AKR1B1, ALDH1A3, AMMECR1, APOE, APPL2, ARHGAP23, ARHGEF16, ARHGEF37, ARL4A, ARL4D, ARPC1B, ASPH, ATP8B2, AXL, BCL2, BCL3, BDKRB1, BICDL2, BMP7, BNIP3L, BTG2, C11orf96, C12orf75, C1RL, C1orf116, CA2, CACNA1C, CALML5, CAMK2N1, CASP4, CCNL1, CD14, CD47, CD59, CDC25B, CDC42EP1, CDH1, CDR2, CDR2L, CEMIP, CFB, CFI, CHI3L1, CHSY1, CLCA2, CLDN4, CLN8, COG1, COL16A1, COL4A5, COL8A1, COXFA4L3, CPE, CRISPLD2, CRYAB, CSDC2, CTSL, CXADR, CXCL14, CYP3A5, DCAKD, DDB1, DENND2B, DKK3, DSC2, DUSP23, DUSP6, E2F2, EDARADD, EDN1, EFNA1, EGLN1, ELF3, EMP1, EPB41L1, EPCAM, ERO1A, ETS2, EVPL, EXOSC6, FBXL16, FGFR1, FHIP2B, FHL2, FOLR1, FOXO1, FOXP1, FXYD3, FYB1, GALNT10, GGT5, GLRX, GNA15, GOLIM4, GPAT3, GPC6, GPCPD1, GPNMB, GPR68, GRIN1, HES4, HK2, HMGA1, HMGB3, HMGN2, HRK, HSD17B2, ID2, ID3, IER5L, IFI16, IFI35, IFITM1, IGFBP2, IGFBP3, IGSF3, IGSF9, IGSF9B, IL1B, IL1RAP, IL1RN, IL27RA, IL6, INTS3, ITGA3, ITGB1, ITGB4, ITPR1, JAG1, KIAA1143, KIRREL1, KLF12, KLHL24, KRT14, KRT17, KYNU, LCAT, LFNG, LGR6, LMOD1, LOX, LRATD2, LRG1, LRRC8A, MAB21L4, MAL2, MBOAT1, METRNL, MGLL, MNMIP1, MOCOS, MPZL2, MSRB1, MUC1, MYO1B, MYO5C, NAV1, NAV2, NECTIN4, NEDD4L, NEK6, NET1, NGEF, NNMT, NOP56, NR2F2, NRG2, NT5E, OLFML2A, OSMR, P4HA1, PALM2AKAP2, PAM, PARP10, PARP9, PCDHB12, PDE4D, PDLIM4, PDPN, PEG10, PFKFB3, PHC2, PIM1, PLEK2, PLIN3, PLPP3, PPA2, PPFIBP2, PPP1R14C, PSMD10, PTDSS1, PTGR1, PTPN13, RAB27A, RAB31, RBM3, RCSD1, REPS2, RERG, RHOV, RND3, RNF152, S100A8, S100A9, SCARA3, SEMA3C, SEMA4B, SEMA6A, SERPINB1, SERPINB3, SERPINB4, SFXN5, SGK1, SHC1, SLC12A4, SLC29A1, SLC2A1, SLC44A2, SLC6A8, SLC7A8, SLCO3A1, SLURP1, SMIM3, SNX10, SOCS3, SOD2, SORBS2, SOWAHC, SOX9, SPOCK1, SPTSSA, SSBP3, SSH1, STMN3, SULF1, TBC1D2, TCF7, TEAD4, TFCP2L1, TIMP3, TMEM125, TMEM45A, TMOD3, TNFSF10, TNFSF14, TNFSF15, TOM1L2, TP63, TPI1, TPST2, TRIM13, TRMT5, TYMP, UBALD2, VAMP2, VEGFA, VLDLR, WASHC1, WNT4, WWTR1, YPEL4, ZFP36L1, ZNF750

Column: 41467_2020_18701_MOESM9_ESM.xlsx-IL6_24_cl_vs_MatLum-_MaSC-GeneSymbol
Caption: Supplementary Data 6
Genes (275): ABAT, ABHD11, ABTB3, ACSL4, ADAMTS5, AJAP1, AK4, AKR1A1, AKR1B1, AMMECR1, AP5B1, APOE, APPL2, ARHGAP23, ARHGEF16, ARHGEF37, ARL4A, ARPC1B, ASPH, ATP8B2, AXL, BCL2, BCL3, BDKRB1, BICDL2, BMAL1, BMF, BMP7, BNIP3L, BTG2, C12orf75, C1R, C1S, C1orf116, CA12, CA2, CACNA1C, CACNG4, CAMK2B, CAMK2N1, CD14, CD47, CDC25B, CDC42EP1, CDH1, CEP41, CFB, CFI, CHSY1, CLDN4, CLN8, COG1, COL16A1, COL8A1, COXFA4L3, CPE, CRABP2, CRYAB, CSDC2, CSF1R, CSF3, CXADR, CXCL14, CYP3A5, DCAKD, DDB1, DHDH, DHRS3, DKK3, DSC2, DUSP10, DUSP6, EFNA1, EFNB3, EGLN1, ELF3, EMP1, EPCAM, EPHB4, EREG, ERO1A, ESPN, EVPL, FA2H, FAM20C, FBLIM1, FBRSL1, FGFR1, FHIP2B, FMNL2, FOXO1, FOXP1, FXYD3, FYB1, GALNT10, GCLC, GFPT2, GGH, GNA15, GOLIM4, GPC6, GPCPD1, GPNMB, GPRC5C, GRIN1, HES4, HGS, HMGA1, HMGB3, HMGN2, HPGD, HSD17B2, HSPB1, ID1, ID2, ID3, IFI16, IFI35, IGF1R, IGFBP2, IGFBP3, IGSF3, IGSF9, IGSF9B, IL13RA1, IL1B, IL1RAP, IL1RN, IL6, ITGB4, IZUMO4, JAG1, KIRREL1, KLF4, KLHDC7B, KLHL24, KRT14, KRT17, KYNU, LAD1, LAMA4, LAMA5, LCAT, LGR6, LIMK1, LMOD1, LRG1, LRRC8A, LRTOMT, LTB4R, MAB21L4, MAL2, MBOAT1, MDK, MGLL, MISP3, MOCOS, MPZL2, MSRB1, MTA2, MUC1, MUCL1, MYB, MYO5C, MYOM3, NAMPT, NAV1, NAV2, NECTIN4, NEDD4L, NET1, NFE2, NGEF, NNMT, NOP56, NPIPB15, NRG2, NT5E, OTUD1, PALM, PALM2AKAP2, PARP10, PARP9, PDLIM4, PDPN, PEG10, PFKFB3, PHC2, PLAGL1, PLEK2, PLEKHA6, PLIN3, PLPP3, PNMA8A, PPA2, PPARGC1B, PPFIBP2, PPP1R14C, PPP1R3B, PRICKLE1, PSMD10, PSPH, PTDSS1, PTGR1, RAB27A, RAB31, RAP2B, RCSD1, RDH10, REEP3, REPS2, RERG, RHOV, RND3, RNF152, RORC, S100A3, SACK1A, SEMA3C, SEMA4B, SERPINB1, SF3A1, SGK1, SHC1, SLC22A23, SLC25A23, SLC25A28, SLC2A1, SLC30A1, SLC39A6, SLC44A2, SLC6A8, SLC7A5, SLC7A8, SLCO3A1, SMIM3, SNX10, SORBS2, SORL1, SORT1, SPOCK1, SPSB1, SPTSSA, SSBP3, SSH1, STC1, SULF1, SYBU, TANK, TBXAS1, TEAD4, TFCP2L1, TIMP3, TMEM125, TMEM45A, TMOD3, TMT1A, TNFSF10, TNFSF15, TOM1L2, TP63, TPM1, TRIM13, TRMT5, TUBB3, TYMP, UBALD2, UCP3, UGCG, VAMP2, VEGFA, WASHC1, WNT4, WWTR1, ZNF750

Column: 41467_2020_18701_MOESM9_ESM.xlsx-IL6_12_tr_vs_MatLum-_LumProg-GeneSymbol
Caption: Supplementary Data 6
Genes (111): ABLIM3, ADAM8, ADGRF1, ALDOC, ARHGAP44, ARL4D, B4GALT5, B9D2, BNIP3L, C10orf90, C1R, C1RL, C1S, CA12, CAMK2B, CHI3L1, CHI3L2, CHN1, CRABP2, CSF1R, CTSB, CTSL, DENND2B, DIXDC1, DRC10, DST, DUSP23, EDN2, EFNA1, EFNB3, EHBP1, EREG, FAM20C, FOXA1, FOXC1, FOXO1, FOXQ1, GADD45B, GALNT10, GCSAM, GPAT3, GPNMB, GPR68, HPGD, HRK, ID3, IFI16, IGF1R, IL13RA1, IL1R1, IL27RA, IRF7, ITGA5, KLRC2, KRT15, LFNG, LRRFIP1, LYN, MAGEC1, MUC1, MUC5AC, NFE2, OSMR, OTUD1, PALM2AKAP2, PAPLN, PDZK1IP1, PEG10, PHC2, PI3, PLA2R1, PLAGL1, PLAU, PNRC1, PTGS2, PXYLP1, RARRES1, RASEF, RHOJ, S100A8, S100A9, SEL1L3, SEMA3C, SEMA6A, SERPINB3, SERPINB4, SERPINE2, SFRP1, SGK1, SLC25A37, SNAI1, SNAI2, SNCAIP, SORBS2, SPSB1, ST3GAL5, STC1, STEAP4, SYBU, TENT5A, TFCP2L1, TGM2, TPBG, TRIM6, UBE2O, UGCG, UGDH, VEGFA, WDFY1, ZFP36L1, ZNF467

Column: 41467_2020_18701_MOESM9_ESM.xlsx-IL6_12_tr_vs_MaSC-_LumProg-GeneSymbol
Caption: Supplementary Data 6
Genes (219): ABTB3, ACOT11, ADAM8, ADAMTS5, ADARB1, ADGRF1, AGT, AKIP1, ALDH1A3, ANKZF1, ANO7, ARHGAP24, ARHGAP44, ARL4D, ARLN, B4GALT5, BCL3, BDKRB1, BDKRB2, BFSP1, BHLHE40, BLTP3B, BNIP3L, C10orf90, C1RL, CA2, CASP4, CAV1, CCBE1, CCDC88B, CCL20, CD58, CD59, CDC42EP5, CDKAL1, CEP85L, CFB, CFI, CHI3L1, CHI3L2, CHSY1, CIITA, COL16A1, COX7B, CRISPLD2, CSDC2, CTSB, CTSL, CYP26B1, DARS1, DENND2B, DEPP1, DIS3L2, DST, DTWD1, DUSP23, DUSP4, DUSP6, EFNA1, EPCAM, EPHB6, ESRP1, ETS2, FBXW7, FHIP2B, FLRT3, FOXA1, FOXO1, FOXQ1, FYB1, GADD45B, GALNT10, GCLM, GET1, GJC2, GLRX, GLUL, GPAT3, GPNMB, GPR161, GPR68, GPSM2, GSR, HDAC4, HEG1, HES7, HIBCH, HINT2, HK2, HMGCS1, HRK, HSD17B2, ID3, IER5L, IFI16, IFITM1, IGFBP5, IGSF9, IL1RAP, IL27RA, IL6, ITGA3, JAK2, JMJD6, KCNIP3, KIAA1143, KIRREL1, KMO, KRT14, KRT15, KRT17, KRT6A, KYNU, LCT, LEF1, LFNG, LGR6, LIMS1, LRG1, LRSAM1, LYN, MAP3K20, MAP3K8, MCAM, MEST, MNT, MOCOS, MUC1, MXRA8, MYO1B, NCOA7, NEDD4L, NEK6, NEXN, NNMT, OCIAD2, OLFML2A, OSMR, PALM2AKAP2, PDPN, PDZK1IP1, PEG10, PFKFB3, PHC2, PI3, PLA2R1, PLCXD1, PLEKHG2, PLEKHG4, PLIN3, PLXNA2, PPL, PPP2R5A, PTGES, PTGS2, PXYLP1, RAB31, RARRES1, REPS2, RERG, RGS2, RIPK4, RPL8, RPS6KA5, RREB1, RYR3, S100A8, S100A9, SCARF2, SCPEP1, SEMA3C, SEMA6A, SERPINB3, SERPINB4, SERPINE2, SERPINF1, SGK1, SKAP1, SLC12A4, SLC16A7, SLC25A37, SLC29A1, SLC35F2, SLC9B2, SMTN, SNAI2, SNTB2, SOCS3, SORBS2, SOWAHC, SOX11, SPPL2B, SSBP3, STAC2, STRA6, SVEP1, TBC1D2, TBC1D8, TENM3, TFCP2L1, TGM2, TIMP3, TM7SF2, TMTC1, TMTC4, TNFSF14, TOX2, TPCN1, TPI1, TRIB1, TRIM47, UBD, VEGFA, VWA5A, YPEL4, ZEB2, ZFP36L1, ZNF467, ZNF503

Column: 41467_2020_18701_MOESM9_ESM.xlsx-IL6_12_tr_vs_MatLum-_MaSC-GeneSymbol
Caption: Supplementary Data 6
Genes (236): ABLIM3, ABTB3, ACOT11, ADAMTS5, ADARB1, AFAP1L1, AGR2, AKIP1, ALDOC, ANO7, ARHGAP24, ARHGAP29, ARHGAP44, ARHGEF4, ARID5A, BCL3, BDKRB1, BDKRB2, BHLHE40, BMF, BNIP3L, C1R, C1S, CA12, CA2, CAMK2B, CAV1, CCBE1, CD58, CDK5RAP2, CDKN2B, CEP85L, CFB, CFI, CHN1, CHST2, CHSY1, COL16A1, CPA4, CPT1C, CRABP2, CSDC2, CSF1R, CTSB, CYP26B1, DHRS3, DIXDC1, DRC10, DST, DTWD1, DUSP6, EDN2, EFNA1, EFNB3, EHBP1, ENO2, EPCAM, EPGN, EREG, ESRP1, FA2H, FAM20C, FBLIM1, FBXW7, FHIP2B, FLRT3, FOXA1, FOXC1, FOXO1, FYB1, GALNT10, GCLM, GCSAM, GET1, GFPT2, GJC2, GLUL, GPNMB, GPR161, GSR, GTPBP2, HDAC4, HEG1, HES7, HHAT, HIBCH, HINT2, HMGCS1, HPGD, HSD17B2, ID1, ID3, IFI16, IGF1R, IGFBP5, IGSF9, IL13RA1, IL1RAP, IL6, IMPDH1, IVNS1ABP, JAK2, JMJD6, KCNIP3, KIRREL1, KLF4, KLRC2, KMO, KRT14, KRT17, KRT6A, KRT6C, KYNU, LEF1, LGR6, LRG1, LRSAM1, LTB4R, MAGEC1, MAP3K20, MAP3K8, MCAM, MEST, METTL27, MNT, MOCOS, MUC1, MUC5AC, MUCL1, NAMPT, NEDD4L, NEXN, NFE2, NNMT, NUDT19, OCIAD2, OTUD1, PALM2AKAP2, PAPLN, PARD3, PDPN, PDZK1IP1, PEG10, PFKFB3, PHC2, PLAGL1, PLAU, PLEKHA6, PLEKHG4, PLIN3, PLXNA2, PNMA8A, PNRC1, PPL, PPP1R3B, PPP2R5A, PSPH, PTGES, PTGS2, PXYLP1, RAB31, RASEF, RBMS1, RCC2, REPS2, RERG, RHOJ, RIPK4, RPL8, RPS15, RPS6KA5, RREB1, RSPH4A, RYR3, SACK1A, SAP25, SCARF2, SCPEP1, SEMA3C, SERPINA1, SERPINE2, SERPINF1, SFRP1, SGK1, SHISA5, SIPA1L1, SKAP1, SLC16A7, SLC22A23, SLC7A5, SLC9B2, SMTN, SNAI2, SNCAIP, SNTB2, SORBS2, SORL1, SOX11, SPPL2B, SPSB1, SRGAP3, SSBP3, STAC2, STAT1, STC1, STEAP4, SVEP1, SYBU, TBC1D8, TENM3, TENT5A, TFCP2L1, TGM2, TIMP3, TMT1A, TMTC1, TMTC4, TNIP2, TNNT2, TPCN1, TPM1, TRIM6, TSPAN10, TUBB3, UBD, UBE2O, UGCG, UGDH, UNC5B, USP12, VEGFA, VWA5A, WDFY1, ZC3H12A, ZNF467, ZNF503

Column: 41467_2020_18701_MOESM9_ESM.xlsx-IL6_24_tr_vs_MatLum-_LumProg-GeneSymbol
Caption: Supplementary Data 6
Genes (215): ABAT, ABCA12, ABCG1, ABLIM1, ABLIM3, ACSL4, ADA, ADAM8, ADGRF1, ADSS2, AHNAK, AKR1B1, ALDOC, AOPEP, APOE, ARHGEF16, ARL4A, ARL4D, ARRDC3, ASPH, AZIN1, B4GALT5, B9D2, BBOX1, BNIP3L, BST2, BTG2, C10orf90, C12orf75, C1R, C1RL, C1S, CA12, CALML5, CAMK2B, CAMK2N1, CDR2, CDR2L, CELSR2, CHI3L1, CHN1, CLDN11, COG1, COL4A5, COL4A6, CPE, CRABP2, CREG1, CRIP2, CRYAB, CSF1R, CSNK1D, CSRNP1, CTDSPL, CTSB, CTSL, DAB2, DENND2B, DIXDC1, DPY19L1, DUSP23, EEIG1, EFHC1, EFNA1, EHBP1, ENGASE, EPAS1, EPB41L1, EPN3, EREG, FAM20A, FAM20C, FGFR1, FOLR1, FOXO1, FOXP1, FRAS1, GADD45B, GALNT10, GALNT14, GPAT3, GPNMB, GPR68, GPRC5A, GPRC5C, HES1, HES2, HLA-DMA, HLA-DMB, HPGD, HRK, ID2, ID3, IFI16, IGF1R, IGFBP2, IL13RA1, IL18BP, IL1R1, IL1R2, IL20RB, IL27RA, INPP4B, IRF7, ITGA5, LAD1, LFNG, LOX, LRATD2, LY96, LYN, MBP, METRNL, MFF, MID1, MISP, MT1X, MUC1, MYB, MYO5C, MYOF, NBEAL2, NFE2, NFIB, NGEF, NKD2, NRIP1, OSMR, OTUD1, P4HA1, PALM, PALM2AKAP2, PAPLN, PAWR, PDGFB, PDK4, PDLIM1, PDZK1IP1, PEG10, PHC2, PHLDA1, PI3, PID1, PIM1, PLAGL1, PLAU, PPP1R14C, PRICKLE1, PTPN13, PYGB, QSOX1, RAB30, RARRES1, RBP1, REEP6, RESF1, RGMA, RHOD, RNF103, RNF145, RNF152, RRAD, S100A8, S100A9, SCARA3, SEL1L3, SEMA3C, SEMA4B, SEMA6A, SERPINB3, SERPINB4, SERPINB8, SERPINE2, SERPINH1, SERTAD1, SFXN5, SGK1, SLC25A3, SLC25A37, SLC27A2, SLC2A1, SLC2A9, SLC39A14, SLC39A6, SLC39A8, SLC9A9, SLCO3A1, SNAI1, SOD2, SORBS2, SORT1, SOX9, SPOCD1, SPSB1, STC1, SYBU, SYMPK, TFCP2L1, TGFBR2, THSD4, TMEM45A, TNFAIP6, TOM1L2, TPBG, TPK1, TPST2, UGCG, UPP1, VEGFA, WDR91, WEE1, XBP1, ZFP36L1, ZNF185, ZNF254

Column: 41467_2020_18701_MOESM9_ESM.xlsx-IL6_24_tr_vs_MaSC-_LumProg-GeneSymbol
Caption: Supplementary Data 6
Genes (435): ABCA12, ABCG1, ABHD11, ABHD17A, ABHD17C, ABLIM1, ABTB3, ACSL4, ADAM8, ADAMTS5, ADARB1, ADGRF1, AFAP1L2, AGT, AJAP1, AK4, AKIP1, AKR1A1, AKR1B1, ALDH1A3, ALKBH6, ANKRD22, APOBEC3F, APOE, ARHGAP23, ARHGDIB, ARHGEF16, ARHGEF37, ARHGEF40, ARL4A, ARL4D, ARLN, ARRDC3, ASPH, ATOSA, ATP8B2, ATP9A, AVPI1, AXL, B4GALT5, BBOX1, BCL3, BDKRB1, BDKRB2, BFSP1, BGN, BICDL2, BMP7, BNIP3L, BST2, BTG1, BTG2, C10orf90, C12orf75, C1RL, C1orf116, CALML3, CALML5, CALU, CAMK2N1, CASP4, CBLB, CCL20, CCNL1, CD14, CD46, CD59, CDC42EP1, CDH1, CDR2, CDR2L, CEMIP, CEMIP2, CFB, CFI, CHI3L1, CHSY1, CIITA, CLCA2, CLDN11, CLDN4, CLN8, COG1, COL16A1, COL4A5, COL4A6, COX7B, CPE, CRISPLD2, CRYAB, CRYBG2, CSNK1D, CSRNP1, CSRP2, CTSB, CTSL, CXADR, CXCL14, CYP3A5, DAAM1, DCBLD2, DDB1, DENND2B, DKK3, DNMT3B, DSC2, DTWD1, DTX3L, DUSP23, DUSP6, DYNC2I2, DYRK3, E2F2, EBP, EDARADD, EDN1, EEIG1, EFEMP1, EFHC1, EFNA1, EGLN1, ELF3, EMP1, ENGASE, EPAS1, EPB41L1, EPCAM, ERO1A, ETS2, ETV6, EXOSC6, FAM111A, FAM89A, FBLN1, FBXL16, FGF1, FGFR1, FHIP2B, FLRT2, FLRT3, FOLR1, FOXO1, FOXP1, FRMD6, FYB1, GADD45B, GALNT10, GALNT14, GGT5, GLRX, GM2A, GNA15, GNPTG, GPAT3, GPC6, GPCPD1, GPNMB, GPR68, GPRC5A, HDAC4, HES4, HK2, HLA-DMA, HLA-DMB, HMGA1, HMGB3, HMGN2, HRK, HSD17B2, HSPA5, ID2, ID3, IER5L, IFI16, IFI35, IFITM1, IGFBP2, IGFBP3, IGSF3, IGSF9, IGSF9B, IL1A, IL1B, IL1R2, IL1RAP, IL1RN, IL27RA, IL6, IQGAP2, ITGA1, ITGA2, ITGA3, ITGB1, ITGB4, JAG1, JAK2, KCNIP3, KIRREL1, KLHL24, KRI1, KRT14, KRT17, KRT5, KRT6A, KRT80, KYNU, LARGE1, LCAT, LFNG, LGR6, LOC728392, LOX, LRATD2, LRG1, LYN, LYRM9, MAB21L4, MAFG, MAL2, MAP3K14, MAP3K20, MAT1A, MBP, MCAM, MCCC1, METRNL, MGAT1, MID1, MOB3A, MOCOS, MPZL2, MSRB1, MT1G, MUC1, MYLK, MYO1B, MYO5C, MYOF, N4BP3, NAV1, NAV2, NCOA7, NEDD4L, NEK3, NEK6, NET1, NGEF, NKD2, NNMT, NR2F2, NRG2, NSUN7, NT5E, NUDT11, OLFML2A, OSMR, OXTR, P4HA1, PALM2AKAP2, PAM, PANX1, PAQR4, PARP9, PAWR, PCDH7, PCDHB12, PCOLCE2, PDE4D, PDGFB, PDGFC, PDLIM4, PDPN, PDZK1IP1, PEG10, PFKFB3, PHC2, PI3, PID1, PIGP, PIM1, PKIA, PKN1, PLEK2, PLEKHG2, PLEKHG4, PLIN3, PLPP3, PLXNA2, PODXL, POLE4, PPA2, PPFIBP2, PPP1R14C, PRAG1, PTDSS1, PTGR1, PTPN13, PTPRZ1, PTTG1, R3HDM2, RAB27A, RAB29, RAB30, RAB31, RAPGEFL1, RARRES1, RBM3, RBP1, RBPMS, RCSD1, REEP6, REPS2, RERG, RESF1, RGMA, RGS2, RIPK4, RLF, RND3, RNF122, RNF145, RNF152, RPL15, RPS6KA5, RRAD, RRP15, S100A8, S100A9, S100P, SCARA3, SCD5, SCN4B, SELENBP1, SEMA3C, SEMA4B, SEMA4C, SEMA6A, SERPINB1, SERPINB3, SERPINB4, SERPINB8, SERPINE2, SERPINH1, SERTAD1, SFXN5, SGK1, SH3BP2, SH3PXD2B, SHC1, SIAH2, SIRT5, SLC12A4, SLC16A7, SLC25A37, SLC29A1, SLC2A1, SLC2A9, SLC35F3, SLC38A1, SLC39A8, SLC41A3, SLC44A2, SLC45A4, SLC6A8, SLC9A9, SLCO3A1, SMAD5, SMIM3, SMTN, SNX10, SNX8, SOCS3, SOD2, SORBS2, SOWAHC, SOX9, SPHK1, SPOCD1, SPTLC3, SPTSSA, SQOR, SRGN, SSBP3, SSH1, STAC2, STMN3, SULF1, SVEP1, SYTL1, TALDO1, TBC1D2, TBC1D8, TCF7, TEAD4, TFCP2L1, TIMP3, TJP3, TMC4, TMEM120A, TMEM125, TMEM158, TMEM45A, TMOD3, TMTC1, TNFRSF10D, TNFRSF11B, TNFRSF12A, TNFSF10, TNFSF14, TNFSF15, TOM1L2, TPI1, TPK1, TPST2, TRIB1, TRIM13, TRMT5, TRNP1, TYMP, UBALD2, UPP1, VEGFA, VLDLR, VSIR, VWA5A, WDR91, WNT4, WWTR1, YBX2, ZEB2, ZFP36L1, ZG16B, ZNF429, ZNF430, ZNF750

Column: 41467_2020_18701_MOESM9_ESM.xlsx-IL6_24_tr_vs_MatLum-_MaSC-GeneSymbol
Caption: Supplementary Data 6
Genes (464): ABAT, ABHD11, ABHD17A, ABHD17C, ABLIM3, ABTB3, ACSL4, ADAMTS5, ADARB1, AFAP1, AFAP1L1, AFAP1L2, AGR2, AJAP1, AK4, AKAP1, AKIP1, AKR1A1, AKR1B1, ALDOC, ALKBH6, ANKRD11, ANKRD22, AOPEP, AP5B1, APOBEC3F, APOE, ARHGAP23, ARHGDIB, ARHGEF16, ARHGEF37, ARHGEF40, ARL4A, ASPH, ATOSA, ATP8B2, ATP9A, AVPI1, AXL, BCL3, BDKRB1, BDKRB2, BICDL2, BMAL1, BMF, BMP7, BNIP3L, BTG1, BTG2, C12orf75, C1R, C1S, C1orf116, C2orf15, CA12, CALM2, CALU, CAMK2B, CAMK2N1, CBLB, CD14, CD46, CDC42, CDC42EP1, CDC42EP4, CDH1, CEBPA, CEP41, CFB, CFI, CHN1, CHSY1, CLDN11, CLDN4, CLN8, COG1, COL16A1, COTL1, COX7C, CPA4, CPE, CPT1C, CRABP2, CREG1, CRIP2, CRYAB, CRYBG2, CSF1R, CSF3, CSRP2, CTSB, CXADR, CXCL14, CYP3A5, DAAM1, DAB2, DCBLD2, DDB1, DHDH, DHRS3, DIXDC1, DKK3, DNMT3B, DPY19L1, DSC2, DSC3, DTWD1, DTX3L, DUSP6, DYNC2I2, DYRK3, EBP, EEIG1, EFEMP1, EFHC1, EFNA1, EGLN1, EHBP1, ELF3, EMP1, ENO2, ENTPD3, EPAS1, EPCAM, EPN3, EPS8L1, EREG, ERO1A, ETV6, FA2H, FAM111A, FAM20A, FAM20C, FAM89A, FBLIM1, FBLN1, FGF1, FGFR1, FGL1, FHIP2B, FLRT2, FLRT3, FMNL2, FOXO1, FOXP1, FRAS1, FYB1, GABARAP, GALNT10, GALNT14, GCLC, GFPT2, GINS3, GM2A, GNA15, GNPTG, GPC6, GPCPD1, GPNMB, GPRC5A, GPRC5C, HDAC4, HES1, HES2, HES4, HGS, HHAT, HMGA1, HMGB3, HMGN2, HNRNPC, HPGD, HS6ST2, HSD17B2, HSD3B7, HSPA5, HSPB1, ID1, ID2, ID3, IFI16, IFI35, IFI44L, IGF1R, IGFBP2, IGFBP3, IGFLR1, IGSF3, IGSF9, IGSF9B, IL13RA1, IL18BP, IL1A, IL1B, IL1RAP, IL1RN, IL20RB, IL6, IL7R, INPP4B, IQGAP2, ITGA1, ITGB4, IZUMO4, JAG1, JAK2, JUP, KCNIP3, KIAA0513, KIRREL1, KLF4, KLHDC7B, KLHL24, KRI1, KRT14, KRT17, KRT5, KRT6A, KRT6C, KRT80, KYNU, LAD1, LAMA4, LARGE1, LCAT, LGR6, LOC728392, LRG1, LTB4R, LYRM9, MAB21L4, MAL2, MAP3K14, MAP3K20, MAT1A, MBP, MCAM, MCCC1, METTL27, MGAT1, MID1, MISP, MOCOS, MPZL2, MSRB1, MT1G, MT1X, MUC1, MUCL1, MYB, MYLK, MYO5C, MYOF, NAMPT, NAV1, NAV2, NBEAL2, NEDD4L, NEK3, NET1, NFE2, NFIB, NGEF, NNMT, NRG2, NRIP1, NSUN7, NT5E, NUDT11, OTUD1, OXCT1, OXTR, PAGR1, PALM, PALM2AKAP2, PAPLN, PAQR4, PARP9, PCDH7, PCOLCE2, PDGFC, PDK4, PDLIM1, PDLIM4, PDPN, PDZK1IP1, PEG10, PFKFB3, PGF, PHC2, PID1, PIGP, PKN1, PLAGL1, PLAU, PLCB1, PLEK2, PLEKHA6, PLEKHG4, PLIN3, PLPP3, PLXNA2, PNMA8A, PODXL, POLR1D, PPA2, PPARGC1B, PPFIBP2, PPP1R14C, PPP1R3B, PRAG1, PRICKLE1, PRMT1, PRSS23, PSPH, PTDSS1, PTGR1, PTPRZ1, PTTG1, PYGB, QSOX1, R3HDM2, RAB27A, RAB29, RAB30, RAB31, RAP2B, RBMS1, RBPMS, RCSD1, RDH10, REEP3, REEP6, REPS2, RERG, RESF1, RHOD, RIPK4, RLF, RND3, RNF152, RNFT2, RORC, RPS6KA5, RRAD, RRP15, RTN4, S100P, SACK1A, SAP30, SCD5, SCN4B, SELENBP1, SEMA3C, SEMA4B, SEMA4C, SERPINA1, SERPINB1, SERPINE2, SERPINH1, SESN3, SGK1, SH3BP2, SH3PXD2B, SHC1, SHISA5, SHROOM1, SIAH2, SIPA1L1, SIRT5, SLC16A7, SLC22A23, SLC22A5, SLC25A23, SLC25A28, SLC25A3, SLC27A2, SLC2A1, SLC2A9, SLC30A1, SLC35F3, SLC38A1, SLC39A14, SLC39A6, SLC44A2, SLC45A4, SLC6A8, SLC7A5, SLC9A9, SLCO3A1, SMAD5, SMIM3, SMTN, SNX10, SNX8, SORBS2, SORL1, SORT1, SPHK1, SPSB1, SPTLC3, SPTSSA, SQOR, SRGN, SSBP3, SSH1, STAC2, STAG2, STC1, SULF1, SVEP1, SYBU, TBC1D8, TBXAS1, TEAD4, TFCP2L1, TGFBR2, THSD4, TIMP3, TJP3, TMC4, TMEM120A, TMEM125, TMEM158, TMEM45A, TMOD3, TMT1A, TMTC1, TNFAIP6, TNFRSF10D, TNFRSF11B, TNFSF10, TNFSF15, TNS3, TOM1L2, TOMM40L, TPM1, TRIM13, TRIOBP, TRMT5, TRNP1, TUBB3, TYMP, UBALD2, UCP3, UGCG, UNC5B, VCAN, VEGFA, VSIR, VWA5A, WEE1, WNT4, WWTR1, YBX2, ZC3H12A, ZFHX2, ZG16B, ZNF254, ZNF365, ZNF385A, ZNF429, ZNF664, ZNF750

Column: 41467_2020_18701_MOESM8_ESM.xlsx-M0overlapgenes-Pathway_gene-members_expressed_in_DCCs_and_shared_among_different_pathways
Caption: Supplementary Data 5
Genes (12): AGTR1, AKT1, ATR, GRB2, ITGB1, JAK1, LMAN1, MITF, PIK3CA, STAT1, STAT3, STAT5A

Column: 41467_2020_18701_MOESM8_ESM.xlsx-M0overlapgenes-Unnamed_2
Caption: Supplementary Data 5
Genes (18): AKT1, BCL2L1, CREB1, CREBBP, CRK, FOXO1, GRB2, ITGB1, JAK1, JAK2, MAPK1, MYC, PIAS1, PIK3CA, PIK3R1, STAT3, STAT5A, STAT5B

Column: 41467_2020_18701_MOESM8_ESM.xlsx-M0overlapgenes-Unnamed_3
Caption: Supplementary Data 5
Genes (15): ANGPT1, CRK, CSF1, FN1, FOS, GRB2, JUN, MAP2K4, MAPK14, PIAS1, PIK3CA, PIK3R1, PTPN11, STAT5B, TYK2

Column: 41467_2020_18701_MOESM8_ESM.xlsx-M0overlapgenes-Unnamed_4
Caption: Supplementary Data 5
Genes (15): BMX, ELF1, FN1, FOXO1, GRB2, LMO4, MAPK14, MAPK3, PIK3CA, PIK3CB, PIK3R1, RAC1, SOS1, STAT6, VAV1

Column: 41467_2020_18701_MOESM8_ESM.xlsx-M0overlapgenes-Unnamed_5
Caption: Supplementary Data 5
Genes (15): CEBPD, ELF2, F2, GAB1, GRB2, INSR, ITGB1, MAP2K4, MAPK8, PIK3CA, PIK3CD, PIK3R1, RASA1, SOS1, STAT5A

Column: 41467_2020_18701_MOESM8_ESM.xlsx-M0overlapgenes-Unnamed_6
Caption: Supplementary Data 5
Genes (16): FES, FN1, GAB2, GRB2, ITGA2, ITGB1, MAP2K6, MAPK1, NCK1, PIK3R1, PTPN1, PTPN11, RELA, SOS1, STAT5B, VEGFA

Column: 41467_2020_18701_MOESM8_ESM.xlsx-M0overlapgenes-Unnamed_7
Caption: Supplementary Data 5
Genes (14): FOXO1, FYN, HSP90B1, IRF1, ITGA4, JAK1, MAPK14, NFKB1, PTPN11, RAB4A, RAC1, RPS6KB1, SOS1, STAT1

Column: 41467_2020_18701_MOESM8_ESM.xlsx-M0overlapgenes-Unnamed_8
Caption: Supplementary Data 5
Genes (13): GRB2, IL6ST, ITGB1, KPNA2, MAPK3, MCL1, PAK1, PIAS3, PXN, RAC1, SHC1, SOS1, STAT3

Column: 41467_2020_18701_MOESM8_ESM.xlsx-M0overlapgenes-Unnamed_9
Caption: Supplementary Data 5
Genes (6): ELK1, KPNB1, MAP2K4, PIK3CA, PRKCD, STAT1
